Paper: PMC8066475
Source: Rummagene, which extracts columns of genes from supplementary tables. Genes are given as human symbols even where the study used another organism, and not in the table's order.

Column: 12870_2021_2979_MOESM1_ESM.xlsx-S1_Table-Unnamed_1
Caption: To confer Xoo resistance to rice, we constructed two LbCas**1**  Additional file 1: Supplementary Table 1. Sequence analysis of mutations in the Xa13 promoter of T0 lines
Genes (15): RPL41 RPL10 RPL36 RPL24 RPL38 UBA52 RPL14 RPL21 RPL29 RPL23 RPL27 RPL32 RPL26 RPL28 CYRIB
